Source: Rummagene, which extracts columns of genes from supplementary tables. Genes are given as human symbols even where the study used another organism, and not in the table's order.

Genes (243): ACOT2 ADAD1 ADAT2 AHCTF1 AHCYL1 AKAP4 AKT1S1 ALKBH8 ANXA2 ANXA6 ARHGAP20 ARMC6 ATP5MJ ATP6V0B B3GALT5 B3GNT4 B4GALT2 BAG5 BAZ2A BCAS4 BEND4 BIRC2 BTF3 BTN3A3 BZW1 CACYBP CAMKK1 CBFA2T2 CBLB CCDC12 CCDC66 CCDC77 CCNE1 CCR3 CCRL2 CCT2 CDK2AP1 CGB2 CHCHD7 CLEC3B CLINT1 CLK1 CNOT6L CNP COMMD10 COPS3 COPS8 CORO2B COX4I1 CPNE1 CPSF3 CSAD CTNNBL1 CUL2 DCUN1D1 DENND1C DET1 DHRS7B DSTN DYDC2 EFR3A EHD1 EIF5A ELOC ELOF1 ENY2 ETF1 FAIM FAM133B FANK1 FBXL7 FBXO5 FBXO9 FCF1 FOXA2 FUOM G2E3 GAB2 GAPDH GET1 GNL3 GNLY GPHRA GPR6 GRIA2 GTF2A1 GZMM HAO2 HCFC1R1 HTATIP2 HUS1 HVCN1 IDNK ILF2 INTS2 INTS9 IPO11 IQCN ITPRIPL1 JAML KBTBD4 KCTD11 KCTD14 KDM8 KLHL28 KLK11 KMT5A LDB1 LHX8 LNPEP LRRC15 LSM4 LSM5 LSR LTF MAFF MAGOHB MAP2K3 MATK MEA1 MED4 MIEF2 MISO1 MOB4 MPG MPP3 MRPL20 MS4A6A MTERF1 MTRES1 MYL12A MYL5 MZT2B NAA40 NAT9 NCAM2 NCDN NEU4 NINJ2 NKAPD1 NKRF NME6 NSUN4 NTF3 NTN4 NUDT1 NUMBL NUP35 NUP50 OSBPL8 OSGIN2 OXNAD1 PARP3 PBXIP1 PDE1B PHC3 PHF19 PIN4 PLD4 POLD2 POLD3 PSMC5 PSMG2 RAB5C RAMP1 RAP1GAP2 RAPGEF3 RASGEF1A RBBP4 RFPL3 RGMA RGS11 RHOT1 RIPOR1 RIPOR3 RNASE9 RNF145 RNF24 RPL17 RPL17-C18orf32 RPL19 RPL7 SAMD3 SCAMP4 SEC14L1 SELPLG SENP7 SERF2 SFR1 SHMT2 SIAH1 SNAP47 SNPH SNRNP35 SNRPD2 SP1 SP4 SP8 SPATA33 SPATS2L SSX2IP STK31 STRBP SUGP2 SULT6B1 TAAR2 TAGLN2 TARBP2 TEX101 TFPT TJP3 TM9SF4 TMEM147 TOX2 TP53BP1 TPD52L1 TPT1 TRIB3 TSPAN10 TYRO3 UBE2D2 UBE2D3 UBE2G2 UCHL3 UGP2 UHRF1 UNC50 URGCP UXT XPO6 ZBTB7B ZNF180 ZNF438 ZNF460 ZNF473 ZNF484 ZNF57 ZNF613 ZNF623 ZNF668 ZNF691 ZNF799 ZNF823
Column: 401_2019_2109_MOESM9_ESM.xls-List__of_247_genes_isoform-Gene_ID; 401_2019_2109_MOESM10_ESM.xls-247_Genes_start_lost-Gene_ID; 401_2019_2109_MOESM10_ESM.xls-247_Genes_LOF-Gene_ID
Caption: Supplementary Table 6: genome-wide homology search results (XLS 41 kb)

Genes (244): ACOT2 ADAD1 ADAT2 AHCTF1 AHCYL1 AKAP4 AKT1S1 ALKBH8 ANXA2 ANXA6 ARHGAP20 ARMC6 ATP5MJ ATP6V0B B3GALT5 B3GNT4 B4GALT2 BAG5 BAZ2A BCAS4 BEND4 BIRC2 BTF3 BTN3A3 BZW1 CACYBP CAMKK1 CBFA2T2 CBLB CCDC12 CCDC66 CCDC77 CCNE1 CCR3 CCRL2 CCT2 CDK2AP1 CGB2 CHCHD7 CLEC3B CLINT1 CLK1 CNOT6L CNP COMMD10 COPS3 COPS8 CORO2B COX4I1 CPNE1 CPSF3 CSAD CTNNBL1 CUL2 DCUN1D1 DENND1C DET1 DHRS7B DSTN DYDC2 EFR3A EHD1 EIF5A ELOC ELOF1 ENY2 ETF1 FAIM FAM133B FANK1 FBXL7 FBXO5 FBXO9 FCF1 FOXA2 FUOM G2E3 GAB2 GAPDH GET1 GNL3 GNLY GPHRA GPR6 GRIA2 GTF2A1 GZMM HAO2 HCFC1R1 HTATIP2 HUS1 HVCN1 IDNK ILF2 INTS2 INTS9 IPO11 IQCN ITPRIPL1 JAML KBTBD4 KCTD11 KCTD14 KDM8 KLHL28 KLK11 KMT5A LDB1 LHX8 LNPEP LRRC15 LSM4 LSM5 LSR LTF MAFF MAGOHB MAP2K3 MATK MEA1 MED4 MIEF2 MISO1 MOB4 MPG MPP3 MRPL20 MS4A6A MTERF1 MTRES1 MYL12A MYL5 MZT2B NAA40 NAT9 NCAM2 NCDN NEU4 NINJ2 NKAPD1 NKRF NME6 NSUN4 NTF3 NTN4 NUDT1 NUMBL NUP35 NUP50 OSBPL8 OSGIN2 OXNAD1 PARP3 PBXIP1 PDE1B PHC3 PHF19 PIN4 PLD4 POLD2 POLD3 PSMC5 PSMG2 RAB5C RAMP1 RAP1GAP2 RAPGEF3 RASGEF1A RBBP4 RFPL3 RGMA RGS11 RHOT1 RIPOR1 RIPOR3 RNASE9 RNF145 RNF24 RPL17 RPL17-C18orf32 RPL19 RPL7 SAMD3 SCAMP4 SCNM1 SEC14L1 SELPLG SENP7 SERF2 SFR1 SHMT2 SIAH1 SNAP47 SNPH SNRNP35 SNRPD2 SP1 SP4 SP8 SPATA33 SPATS2L SSX2IP STK31 STRBP SUGP2 SULT6B1 TAAR2 TAGLN2 TARBP2 TEX101 TFPT TJP3 TM9SF4 TMEM147 TOX2 TP53BP1 TPD52L1 TPT1 TRIB3 TSPAN10 TYRO3 UBE2D2 UBE2D3 UBE2G2 UCHL3 UGP2 UHRF1 UNC50 URGCP UXT XPO6 ZBTB7B ZNF180 ZNF438 ZNF460 ZNF473 ZNF484 ZNF57 ZNF613 ZNF623 ZNF668 ZNF691 ZNF799 ZNF823
Column: 401_2019_2109_MOESM9_ESM.xls-List__of_247_genes_isoform-Gene_name; 401_2019_2109_MOESM10_ESM.xls-247_Genes_start_lost-Gene_name; 401_2019_2109_MOESM10_ESM.xls-247_Genes_LOF-Gene_name
Caption: Supplementary Table 6: genome-wide homology search results (XLS 41 kb)

Paper: PMC7035241
